Paper: PMC9164145
Source: Rummagene, which extracts columns of genes from supplementary tables. Genes are given as human symbols even where the study used another organism, and not in the table's order.

Column: JEV2-11-e12228-s003.xlsx-in_vivo_M1_marker-M1-like_genes
Caption: miR‐183‐5p‐EVs (NES = ‐2.51, FDR q = 0) (Figure 4h and marker from Table **S2**)  Supporting Information  Click here for additional data file
Genes (53): PSME2, EDN1, FAS, SLC7A5, OASL, IRF7, INHBA, APOL1, CXCL11, IGFBP4, BCL2A1, ATF3, OAS2, PSMB9, CXCL9, APOL3, TNFSF10, PFKFB3, PSMA2, CCL19, HESX1, NAMPT, IL2RA, APOL6, PFKP, IL15RA, VCAN, PTX3, IDO1, SLCO5A1, SLC2A6, AK3, IL15, IL12B, IL7R, IRF1, APOL2, CCL5, PDGFA, BIRC3, CCL20, PLA1A, IL6, CCL15, HSD11B1, SLC31A2, CCR7, CXCL10, SPHK1, GADD45G, CHI3L2, XAF1, TNF

Column: JEV2-11-e12228-s003.xlsx-in_vivo_M2_marker-M2-like_genes
Caption: miR‐183‐5p‐EVs (NES = ‐2.51, FDR q = 0) (Figure 4h and marker from Table **S2**)  Supporting Information  Click here for additional data file
Genes (41): SELENOP, IGF1, CCL23, SLC4A7, P2RY14, LIPA, TPST2, CCL13, MS4A6A, HNMT, HRH1, CERK, CCL18, EGR2, ADK, SLC38A6, FGL2, CD302, GAS7, CA2, TGFBI, TGFBR2, MAF, FN1, LPAR6, ALOX15, HS3ST1, P2RY13, TLR5, CD36, CHN2, CXCR4, MSR1, CTSC, MRC1, HEXB, LTA4H, CLEC7A, SLCO2B1, HS3ST2, MS4A4A
